Paper: PMC11042933
Source: Rummagene, which extracts columns of genes from supplementary tables. Genes are given as human symbols even where the study used another organism, and not in the table's order.

Column: aging-16-205705-s002.xlsx-Supplementary_Table_1-Supplementary_Table_1_Summary_of_1033_DEGs
Genes (1027): A2M, ABCA1, ABCA6, ABCA8, ABCD2, ABCG1, ABHD11, ABI3BP, ABR, ACAP1, ACE, ACP5, ACSM5, ACTR3B, ACVR1, ACVRL1, ADAM8, ADAMDEC1, ADAMTS1, ADAMTS8, ADAP2, ADH1B, ADORA1, ADPGK, ADPRH, ADRB2, AGAP2, AGTPBP1, AIF1, AKAP1, AKAP7, AKR1C1, ALPL, AMIGO2, ANGPT1, ANK3, ANO1, ANXA1, ANXA2, ANXA3, ANXA6, AOAH, AOC3, AOX1, AP1S2, APBB1IP, APLP2, APOBEC3F, APOBEC3G, APOC1, APOE, APOL3, APOL6, APP, AQP4, AQP9, ARHGAP10, ARHGAP25, ARHGEF11, ARHGEF6, ARID3A, ARID5A, ARID5B, ARRB2, ARSJ, ART4, ASPA, ATF4, ATG4A, ATIC, ATM, ATP10A, ATP6V1B2, B2M, BAALC, BANK1, BARX1, BCAP29, BCAR3, BCL10, BCL11B, BCL2A1, BCL2L1, BEST1, BHLHE40, BIN2, BLM, BLNK, BMP2K, BMP6, BPGM, BST1, BTK, BTN2A1, BTN2A2, BTN3A1, BTN3A2, BTN3A3, C11orf21, C1GALT1, C1QA, C1QB, C1QTNF1, C1R, C1S, C1orf54, C3, C3AR1, C5AR1, C7, C8orf33, CA3, CAB39, CABYR, CALCA, CALCRL, CAMK2N1, CAMK4, CAPN2, CARD10, CARD8, CASP1, CASP10, CASP5, CAST, CAT, CATSPERB, CAV2, CBFA2T3, CBX7, CCDC102B, CCDC69, CCDC88A, CCL11, CCL17, CCL18, CCL19, CCL2, CCL21, CCL4, CCL5, CCL8, CCND2, CCNG2, CCR1, CCR2, CCR5, CCR6, CCR7, CCRL2, CD14, CD163, CD180, CD1D, CD2, CD200, CD207, CD209, CD22, CD226, CD244, CD247, CD27, CD28, CD300A, CD300C, CD33, CD34, CD36, CD37, CD3D, CD3E, CD3G, CD4, CD40LG, CD48, CD5, CD52, CD53, CD58, CD59, CD6, CD69, CD7, CD72, CD79B, CD83, CD84, CD86, CD8A, CD93, CD96, CDC42EP1, CDC42EP3, CDC42EP4, CDH3, CDKN1B, CDO1, CDV3, CEACAM21, CEBPA, CELF2, CEP112, CFB, CFD, CFP, CHAC1, CHN1, CHRDL1, CHST11, CIITA, CLCN2, CLDN1, CLDN18, CLEC10A, CLEC1A, CLEC2B, CLEC2D, CLEC4E, CLIC5, CMKLR1, CNGA3, CNTRL, COL14A1, COL8A1, CORO1A, COTL1, CPS1, CPVL, CR1, CR2, CREBL2, CRHBP, CRISPLD2, CRLF3, CRTAM, CSF1R, CSF2, CSF2RB, CSK, CSNK1A1, CST6, CST7, CSTA, CTDSPL, CTLA4, CTNND2, CTPS2, CTSB, CTSS, CTSW, CTSZ, CX3CL1, CXCL10, CXCL11, CXCL12, CXCL13, CXCL9, CXCR2, CXCR3, CXCR4, CXCR5, CXCR6, CYB5R4, CYBB, CYFIP2, CYLD, CYP1B1, CYP27A1, CYRIA, CYSLTR2, CYTH3, CYTH4, CYTIP, DBNDD1, DCBLD2, DCN, DCTD, DDX39A, DDX56, DECR2, DEF6, DENND1C, DENND2D, DENND3, DENND4A, DES, DGUOK, DHRS7, DKK2, DLG2, DMXL2, DNAJB9, DNASE1L3, DNM3, DOCK10, DOCK2, DOK2, DOK3, DPEP2, DPP4, DPT, DPY19L1, DRC9, DST, DUSP2, DUSP6, DUSP7, DVL1, EBI3, EDEM1, EDIL3, EDNRA, EDNRB, EFNA3, EFNB2, EFR3A, EGFL6, EGR2, EIF2AK1, ELK3, EMCN, EMILIN2, EMP1, ENC1, ENDOD1, ENPP2, ENTPD1, EPB41L2, EPB41L3, EPCAM, EPHA2, EREG, ERG, ETS1, ETV1, EVI2A, EVI2B, EVL, FABP4, FADS2, FASLG, FASN, FBLN1, FBLN5, FBXO38, FCER1G, FCER2, FCGBP, FCGR1A, FCGR2B, FCGR3B, FCHSD2, FCN1, FECH, FEM1C, FER, FERRY3, FEZ2, FGA, FGD2, FGF13, FGL2, FGR, FHL5, FLI1, FLNA, FLT3, FLT3LG, FMNL1, FMO2, FNBP1, FOXF1, FOXP3, FPR1, FPR2, FPR3, FRAT2, FRMD4A, FRZB, FUT7, FXYD1, FYN, G0S2, GADD45A, GALNT10, GALNT3, GAS7, GASK1B, GBE1, GBP1, GFI1, GIMAP4, GIMAP6, GIT2, GJA5, GLDC, GLIPR1, GLUL, GM2A, GMFG, GMIP, GNA12, GNG12, GNG7, GNLY, GPC4, GPM6A, GPNMB, GPR137B, GPR171, GPR18, GPR183, GPR65, GPSM3, GRAP2, GRB2, GRTP1, GSN, GTF2IRD1, GYG1, GYPC, GYPE, GZMA, GZMB, GZMH, GZMK, H1-0, HAAO, HCK, HCLS1, HDC, HECA, HEG1, HERC1, HHEX, HIP1, HK3, HLA-DMA, HLA-DMB, HLA-DOA, HLA-DOB, HLA-DPA1, HLA-DPB1, HLA-DRA, HLA-E, HLA-F, HLX, HMOX1, HNMT, HOXA5, HOXD1, HPGD, HPS5, HRH1, HS3ST1, HSD11B1, HSF1, HSP90B1, ICAM2, ICAM3, ICOS, IDH2, IDO1, IDS, IFFO1, IFNG, IFNGR2, IGFLR1, IGSF6, IKZF1, IKZF3, IL10, IL10RA, IL12B, IL12RB1, IL13RA1, IL13RA2, IL15, IL15RA, IL16, IL17RA, IL18BP, IL18R1, IL18RAP, IL1RAP, IL21R, IL24, IL27RA, IL2RA, IL2RB, IL2RG, IL33, IL3RA, IL7R, INPP5D, INSIG2, IQGAP1, IQGAP2, IRAG2, IRAK3, IRAK4, IRF1, IRF4, IRF5, IRF8, ITGA2, ITGA4, ITGA8, ITGAL, ITGAX, ITGB2, ITGB5, ITGB7, ITIH5, ITK, ITM2A, ITPR1, JAG1, JAK2, JAK3, JAM2, KAT2B, KCNA3, KCNAB2, KCNE4, KCNJ5, KCNK5, KCNMA1, KCNN4, KCTD12, KIAA0040, KIF5C, KLF12, KLF2, KLHL2, KLK13, KLK14, KLRB1, KLRC4, KLRD1, KLRG1, KMO, KSR1, LAG3, LAIR1, LAMP3, LAMTOR3, LAP3, LAPTM5, LAT, LAX1, LBH, LCK, LCP1, LCP2, LDB2, LDOC1, LGALS2, LGALS3, LHX6, LILRA1, LILRA4, LILRA6, LILRB1, LILRB2, LILRB3, LILRB4, LILRB5, LIMD2, LIMK1, LIPA, LITAF, LMO2, LPAR6, LPXN, LRP1, LRP5, LRRK1, LRRN3, LSP1, LST1, LTA, LTB, LUZP1, LXN, LY6E, LY86, LY9, LY96, LYL1, LYVE1, LYZ, MAF, MAFB, MAN1A1, MAN1C1, MAN2B1, MAP2K6, MAP3K13, MAP3K14, MAP3K3, MAP4K1, MAP7, MAPKAPK3, MAST3, MATK, MCAT, MCM7, MCOLN1, MDH2, MED13L, MEFV, MEIS1, MEOX1, MEOX2, MET, MFAP4, MFNG, MFSD1, MGAT1, MGAT4A, MGLL, MICAL1, MICAL2, MKS1, MMP19, MMP25, MMP28, MMP9, MMRN1, MNDA, MOXD1, MPP1, MPZL2, MRPL17, MRPL28, MRPL52, MRTO4, MS4A1, MS4A4A, MS4A6A, MSL3, MSMB, MSR1, MT1E, MT1F, MT2A, MUC13, MUL1, MVP, MXRA7, MYBPC2, MYCBP2, MYCT1, MYL6B, MYO16, MYO1F, MYO5A, MYO9B, MYOF, NAAA, NAGK, NAIP, NCF1, NCF4, NCKAP1L, NCOA4, NCR3, NECAB3, NEDD4, NELL2, NFATC1, NFE2L3, NGDN, NIPSNAP1, NKG7, NLE1, NLRP1, NOD2, NOP16, NPL, NPTN, NR1H3, NRIP1, NRP1, NRTN, NSA2, NT5E, NTAQ1, NTHL1, OLFML1, OPTN, OSBPL11, OSMR, OSTM1, P2RX1, P2RX7, P2RY10, P2RY13, P2RY14, PAICS, PAK4, PALMD, PAM, PARP11, PARP3, PCDH7, PCGF2, PCSK1, PDCD1LG2, PDE3A, PDE4B, PDE4D, PDGFC, PDLIM4, PECAM1, PGD, PGM1, PHACTR1, PHACTR2, PHB1, PHF11, PIAS1, PIEZO2, PIK3C2B, PIK3CD, PIK3CG, PIK3IP1, PIK3R5, PILRA, PKNOX2, PKP3, PLA1A, PLA2G2D, PLA2G4C, PLA2G5, PLA2G7, PLAT, PLAU, PLCB2, PLCG2, PLCL1, PLCL2, PLEK, PLEKHA2, PLEKHM1, PLEKHO1, PLEKHO2, PLIN3, PLS3, PLXNC1, PML, PMP22, PNRC1, POLD2, POLR2J, POP7, PPARGC1A, PPP1R16B, PPP3CA, PRCP, PRDM1, PREB, PRF1, PRKCB, PRKCH, PRKCQ, PROCR, PROSER1, PSAP, PSMB10, PSMB9, PSTPIP1, PTAFR, PTGDR, PTGDS, PTGER4, PTGIS, PTK2B, PTPN1, PTPN12, PTPN22, PTPN6, PTPN7, PTPRC, PTPRG, PTTG1IP, PVRIG, PYHIN1, QKI, RAB27B, RAB33A, RAB38, RAB40C, RAB8B, RAC2, RAI14, RAI2, RALB, RARRES2, RASA1, RASA3, RASGRP1, RASGRP2, RASGRP3, RASL12, RASSF2, RASSF4, RB1, RBM38, RCBTB2, RENBP, RFX5, RGS1, RGS13, RGS9, RHBDL1, RHOG, RHOH, RNASE6, RNF125, RNF13, ROBO1, ROR1, RORA, RPL8, RPS6KA3, RTN1, RUNX1T1, RUNX3, RUSC1, S100A10, S100A8, S100P, S1PR1, S1PR4, SAMHD1, SAMSN1, SASH3, SCARB2, SCN1A, SDCBP, SDF2L1, SEC14L1, SEL1L, SEL1L3, SELL, SELPLG, SEMA3C, SEMA4D, SERPINB1, SERPINB9, SERPING1, SESN1, SETX, SFTPC, SFTPD, SFXN3, SH2B3, SH2D1A, SH3BP1, SHARPIN, SIGLEC1, SIGLEC5, SIGLEC7, SIGLEC8, SIGLEC9, SIRPA, SIRPG, SIT1, SIVA1, SKAP1, SLA, SLAMF1, SLAMF7, SLAMF8, SLC15A3, SLC16A6, SLC1A3, SLC29A3, SLC2A6, SLC31A2, SLC36A1, SLC39A4, SLC43A3, SLC6A20, SLC7A7, SLCO2B1, SLIT3, SMARCA2, SMURF2, SNCA, SNRK, SNRPE, SNX10, SNX7, SOX4, SP110, SPARCL1, SPATS2L, SPCS3, SPI1, SPIB, SPN, SPRY2, SPTLC1, SRGN, ST8SIA1, STAB1, STAC, STAP1, STARD8, STAT1, STAT4, STAT5A, STEAP3, STK10, STK17A, STK17B, STK4, STMN3, STX11, SUMO3, SVEP1, SYK, SYT11, SYTL2, TACC1, TAF7, TAP1, TAP2, TAPBPL, TASL, TBC1D2B, TBC1D4, TBC1D9, TBX21, TBXAS1, TCF21, TCF4, TCL1A, TCN2, TDO2, TEK, TFEC, TFPI, TGFB2, TGFBI, TGFBR3, THG1L, THPO, TIE1, TIPARP, TK2, TLR1, TLR4, TLR6, TLR7, TLR8, TM6SF1, TMED3, TMEM134, TMEM140, TMEM176B, TMEM43, TMEM47, TMEM51, TMT1A, TNC, TNF, TNFAIP2, TNFAIP3, TNFRSF14, TNFRSF17, TNFRSF1B, TNFRSF4, TNFRSF8, TNFSF14, TNFSF8, TNIP3, TRAF3, TRAF3IP2, TRAF3IP3, TRAF4, TRAM2, TRAT1, TRIL, TRIM22, TRIM45, TRPV2, TSC22D2, TSPAN32, TTC1, TUFT1, TXK, TXNDC15, TYMP, TYROBP, UAP1L1, UBASH3A, UBE2J1, UBE2L6, UPP1, USP25, UVRAG, VASH1, VAV1, VCAM1, VNN2, VSIG4, WARS1, WAS, WDFY3, WDR37, WDR7, WDR74, WIPF1, WLS, WNT2, YIPF5, ZAP70, ZBP1, ZBTB32, ZEB2, ZFP36L1, ZNF80

Column: aging-16-205705-s003.pdf-4-ID
Genes (5): EIF2AK3, HSP90AA1, NT5E, P2RX7, PIK3CA
